Paper: PMC5123598
Source: Rummagene, which extracts columns of genes from supplementary tables. Genes are given as human symbols even where the study used another organism, and not in the table's order.

Column: v1.xml-Table_2-Target
Genes (5): AFP, ETV2, GAPDH, PAX6, TBXT
